Paper: PMC5190055
Gene lists read by software from the paper's tables and supplementary files (Rummagene). Names were converted to human gene symbols, whatever the organism studied; row order is not kept.

Column: oncotarget-07-43713-s002.xlsx-Clustering-Symbol
Caption: any two comparisons (FDR<0.0001) were clustered and are represented in the heat map. See **Supplementary Table S1**
Genes (1469): CDC6, GLRX2, EPB41L5, EEIG1, TSPYL2, SKIL, PLK4, LAD1, LSM4, ARRDC3, EXOSC9, FLYWCH1, IL2RB, TMEM64, RUSC1, BBC3, ESPL1, CALCOCO2, VGLL4, INCENP, SLBP, GTSE1, CLCN4, TMSB15A, GRIPAP1, TCP11L2, TUBA3E, JMY, CEP55, ABCC5, CCNB2, SLC3A2, RB1CC1, SHMT1, FGF13, FIRRM, TMEM106B, PNRC1, ZFYVE9, UTP11, CENPU, ALPK2, CHST2, LDLR, SLC39A8, DHX15, WDR5, RRP36, TONSL, TES, GABBR1, NEMP1, DMGDH, ARMC12, AKR1C2, KDM4A, FYN, RANBP1, MELK, ELF3, KNSTRN, CMC2, XDH, NDC1, NUP85, GTF3C6, EIF5A, SLC16A1, CCPG1, PARP1, NUDC, ORC5, COPS3, NUP188, GPNMB, AP1G2, TCF19, AASS, FAAH2, MTHFD1, IDH1, EARS2, RMI2, MRPL12, CBX2, TROAP, TRAF2, LRR1, CTSV, RCC1L, TUBG1, RAB39B, BMERB1, PTPRB, SLC43A2, RFC5, HNRNPF, PHTF2, MYBL2, ATF6, ATP1B3, BEX2, OIP5, GINS1, CNKSR2, SDSL, USP54, CASP4, STIL, TTC39B, ZFAND1, CCDC51, PAG1, HPN, GPSM1, GDF15, KDM7A, MTHFR, KPNA2, DIAPH1, ACSL1, LIFR, H2AC15, WBP11, GOLGA8A, SPSB3, GCLM, HNRNPDL, ARHGEF39, IDS, COL7A1, ASNS, DHX9, NCOA7, TMEM67, SF3B4, MBD6, VPS37D, ANAPC15, BCAT1, COL16A1, CEMIP, PMEPA1, ICA1L, MMS22L, CBR1, ITGB1BP1, LSM2, WNT7B, CDKN2C, PHF5A, ELOVL2, PFN1, MDC1, ARHGDIA, MYH14, ITPKC, CPEB4, UAP1L1, B4GALT1, SNRNP40, WDR11, ATP8A1, PRR15L, DZIP3, SF3A3, DNMT1, SKA1, AIF1L, PLEKHH2, NUDT15, PRDX1, UGT8, IGFBP3, TACC3, TRAK2, CTDSP2, GPR158, GAA, ZMIZ1, SLC9A1, SLC45A3, TTI1, RFWD3, MAPK6, TOMM40, LSM3, NBPF1, TRMT10C, ATAD2, STAC3, UBE2C, KCNG1, YPEL5, THEM6, MALT1, MND1, TRIP13, EIF4G3, TFDP1, CLDN7, SLC22A15, NKX3-1, ST6GALNAC1, SORD, MAP3K10, SMC4, LIN9, GTPBP4, SLFN5, NASP, FLCN, FOXRED1, PSMG1, FLVCR2, MTA2, CBX3, MAP1B, RAI14, TICRR, FCRLA, MYBPC1, ENTR1, AARS1, RFC4, MASTL, CHAF1B, SNRNP25, NFIL3, POLE3, RAD54L, DDIAS, ILF2, NCAPD2, FRAS1, HNRNPM, UNC5B, HAUS8, PRPF40B, DLAT, CLCN7, KIF2C, FOXM1, ZNF641, DYNC2I1, MGME1, LY6E, SERBP1, SCML2, DYNC2I2, GCC2, KRTAP5-1, B4GALT2, GMNN, TRIR, MAP9, NUCLEOLIN, ITPR1, PRELID1, SRSF3, TM4SF1, PCNA, TRPV6, CEBPG, APOL6, UBL4A, MSMB, MANF, HSPH1, PTPRM, CEP72, MANBA, UMPS, TIMM8A, MOV10L1, AKNA, MEGF8, NUP205, IDI1, CENPI, ADGRF4, MRPL27, MAD2L1, SLC7A5, SLC4A11, HAUS1, GOT2, APEX2, NPHP3, FANCA, ACAD11, RBBP7, TRIM16, CDC5L, SEL1L, SPIRE1, GTF3C2, CCNB1, INSIG1, CCDC186, MRPL16, NIBAN1, FUT3, CHCHD3, SV2B, MAGOHB, HMGB1, REPS2, BCL11B, PSAT1, MCM2, HIRIP3, ZFAND5, TRIB3, CISD3, CENPK, BLMH, IFT80, LAS1L, CYSTM1, CENPM, HERC3, GGT7, FIGNL1, VEGFA, LCORL, PELI2, MBNL2, ATAD3B, GINS4, GSTCD, FAM219B, CENPO, MSH6, CYC1, TERT, PRLR, ALS2CL, BIRC5, CCDC34, DYNLL1, CTIF, FADS1, DNAH10, ESRP1, ALDH1B1, MPC2, PKMYT1, PDSS1, UBE2T, CARHSP1, DYRK1B, LBR, SFXN1, POP1, COTL1, RFC1, KLK4, PNPT1, AFAP1, PA2G4, CIP2A, FANCC, JAK2, POLR2D, PPP5C, ODAM, PRIM1, GTF3A, DSCC1, KLHDC3, RNF180, LRATD1, ERMAP, TCP1, PLEKHG1, TBC1D10C, ATG2B, SPATA18, HSPA14, DAPK1, ORC6, HERPUD1, SCNN1D, SHCBP1, ARHGAP9, CCDC92, RBL1, STC2, TMEM97, ITGAX, TEDC2, MICAL1, RECQL4, CCR2, KRT75, KCNN2, HJURP, ZNF385B, TPPP, GPCPD1, LAMP3, ODAD4, BLTP1, SEMA3B, BRIP1, ATP9A, TCEA1, YPEL2, PRC1, SAPCD2, CUEDC1, LCTL, BIRC3, SLC26A11, TMEM237, RAB3B, CCNE1, NUF2, PPIL1, SGPL1, ECT2, C17orf107, MRPL18, POLD2, INPP5K, DNASE2, SERPINA3, DNA2, MRPL11, MFSD6, PTGDR2, GADD45GIP1, UBE2N, NCAPD3, NR2C2AP, ESCO2, MMACHC, MARF1, ADM2, PDXP, SRPK1, PAQR4, THBS3, MRPL17, POLE2, LPO, TLCD5, CENPQ, NLE1, CATSPERG, ICAM1, SKP2, CDT1, PRDX5, LARS2, DDIT4L, CHRNA5, TTC14, LAMB2, ERCC6L, GFPT1, MAN2A1, TSPOAP1, THBS1, TRIM66, ERAP1, SOX9, NTMT1, NTAN1, CBFA2T2, TLCD2, SHISA4, E2F1, IMPDH1, DEPDC1B, ALG8, PFAS, POLA2, NUP153, LDHB, HMGA1, SPC24, ATF3, DDX39A, ZNF117, DNASE2B, CHEK1, SGSM2, CCT6A, DBF4, LAMB3, DCAF6, GINS2, XRCC5, PACSIN2, PHYKPL, SYNE3, RNF187, CDC25A, ENDOD1, TIMM23, SPART, CXCL8, UBR7, PGAP1, XPOT, SLC35F6, ZWINT, ZMAT1, SERPINB8, GPN3, PLEKHA6, DUSP2, OTULINL, CHPT1, SMOX, WDR76, TUBE1, EIF4A1, GJB1, GNG7, PTMA, CSPG5, TOM1L1, CHAC1, MRNIP, SEL1L3, DNAJC9, TFRC, HMMR, ALDH2, OAS3, TTK, USP40, LRRC8D, CLN6, CALR, NUP155, MAMDC4, KLK2, PGAM5, PIK3R3, TUBA4A, TSC1, SRM, SLC25A10, CCDC80, MPDU1, RFLNB, HSF4, TNFRSF9, S100P, SH2D3C, CIAO2A, LENG8, POC1A, ADAMTS13, GPT2, TRPM2, SCARA3, SIAH1, DUSP15, ZBTB43, PDE2A, ZNF850, DHRS3, NOP16, MARK1, ARHGAP6, ZBTB21, HOOK2, ISOC2, FAM167A, SPATC1, STIP1, PXK, HMOX1, MKI67, PLEKHG4, AADAT, GNL2, SLIRP, BRI3BP, HNRNPAB, KLK3, TYRO3, CALCA, MST1, NFAT5, LMNB1, ZNF365, CTNNAL1, DYRK3, PLPP1, IQGAP2, IRF6, PLIN4, RAD1, E2F2, PRSS16, HEMK1, CEP78, CACNA1D, UQCRFS1, KDM6B, HNRNPA2B1, PCK2, KIF4A, TMEM87A, MLX, CYFIP2, MAP1LC3B, CDCA4, SIGMAR1, FDPS, PDCD4, NEBL, PARP14, CTPS1, RELN, CIT, MAN2C1, PLCH1, MRPS7, GOLGA8B, ARPP19, PGBD5, TMEM109, SLC4A3, SHROOM3, TMEM106C, MCCC2, HDGF, DEGS1, CKS2, CENPN, NUP62, SNRPB, FOXO3, MYBL1, GEMIN4, MRTO4, SOS2, GADD45A, HEG1, SLC37A4, MOCOS, BRD10, NUP35, SHC2, CEP290, PTPN13, TAF1C, PRIM2, ETV5, TOE1, MIA2, EEF2KMT, BCCIP, ARHGEF26, SEZ6L2, STXBP6, NUP50, RBM20, MT2A, KIF24, NCS1, RAD18, NABP2, MICALL1, CLBA1, ERRFI1, RPS6KA4, LPL, DHCR24, GCNT1, MANEAL, JMJD1C, DCTPP1, COL6A2, NPHS1, CUL7, CAB39L, AHSA1, NSD2, TMEM177, SDC4, ECE2, HILPDA, FANCD2OS, DNAJC11, ARMC6, FN3KRP, NEU1, MUS81, FURIN, DDX23, OFD1, RBCK1, RCC1, FGF21, SUV39H1, CENPW, SMC1A, PLD3, TMEM88, ERN1, TCEA2, RPP25, VDAC1, C1QTNF6, PARP2, TNFRSF21, C1orf116, NUPR1, GOLPH3L, TNFSF18, HINT3, MYO15B, TYMS, EFCC1, EXOSC2, GLB1L2, TRIM28, SGO1, CBS, SLC7A11, MYO1B, EFNA1, DIAPH3, COL1A1, SLC1A3, ZKSCAN8, STMN1, HNRNPD, CCND3, ITGA3, C22orf23, SQSTM1, EIF2S1, RHBDD1, MRPS28, SNU13, CDKN3, RNF144B, MRPL23, GRPEL1, PIRT, GOLGB1, HSPA1B, ARHGAP11A, H2BC18, ANKRD12, RFC2, DSEL, SUPT16H, UBL3, H4C8, BICDL2, CDKN1A, PGPEP1, MXD3, NMNAT2, RORA, KLHDC7B, CLSPN, NPM3, LRRC45, PTPDC1, CCNDBP1, FHOD1, PAK6, TCOF1, RANGAP1, CCNE2, BEST1, PABIR2, WDR19, FOXN4, NPAS1, PLA2G4C, FADS3, SLC25A19, PABPC1L, SLC35D2, C21orf58, FTSJ3, RPA1, RAD51AP1, CCDC137, MRPL46, SPC25, DDIT3, TOGARAM1, FNDC3A, CKLF, VDAC3, TIMELESS, XRCC3, RNASEH2B, KIFC2, IGSF3, PLXNB3, MRPL49, HNRNPA3, NEIL1, ZNF554, CIRBP, CDK1, EXO1, MRPL36, HSPA13, GPD2, CCT2, PIMREG, USP43, KIF18B, TUBB, SLC35D4, TMC4, ELOVL1, H2BC12, SH3PXD2A, SRCIN1, FUS, CYCS, POLA1, DNAL4, SNRNP70, LYRM9, ZKSCAN1, NUP93, GLO1, CBLB, SLC38A2, FASTKD4, SLC25A15, N4BP2L1, SNRPD1, POLQ, MRPL14, CLCN3, NCAPG2, VRK1, FAM43A, COA4, XRCC2, LMNB2, NVL, CAPS, ANKRD24, DOCK6, INTU, CFAP107, SLC6A20, OGT, MNS1, PRADC1, TOPBP1, PLEKHS1, SLF1, MRPS34, TP53INP1, PKD1, GHITM, ASRGL1, EIF4A3, TMIE, STARD7, THOP1, PLK1, SVIL, ACTB, TMEM8B, MCM3, PKM, FARSA, STK32A, CREBRF, TSLP, PILRB, GHR, PLA2G6, SMIM14, UGT2B17, ABTB1, WEE1, FKBP4, NCKAP5L, TTLL12, DNAJB1, GALC, ARMCX3, SLC25A36, MCM5, SASS6, PTK6, COQ3, PYCR3, ELOVL6, METTL21A, CYP4F11, HOXB9, GAB2, MRPL58, PBK, RRM2B, PDE4A, C2orf72, PTBP1, ZNF516, IL6ST, SLC29A1, NUTF2, VLDLR, NCAPH2, WDHD1, ALPK1, ERBIN, TRPC1, TMEM260, RPL22L1, VWA7, DNAAF9, RNF168, ADCY3, TPX2, SEPHS2, CCL20, C9orf40, PLPP4, HAT1, KIF22, NOXA1, CCT7, JAK1, POLR2H, KPNB1, CAPN5, EFR3A, IRF1, CSE1L, TACC2, RBX1, MAP3K12, TENM4, CENPH, KIAA0930, COLGALT1, CEBPB, HMCES, BRCA1, ERI1, SH3BP1, U2AF2, PGAM1, BAG3, BRIX1, SHOC2, CDC45, SLC2A12, CTSC, MICU3, PPIF, ASS1, TUBB4B, MXD4, NFE2L1, BUB1B, PPM1G, POLR1G, GLDN, STK39, TNFSF15, YEATS4, SGTB, HIVEP2, PCLO, SLC31A1, PHLDA1, ATP2C2, PSMG3, RRM1, ABR, FANCD2, UTP18, EPN3, OPLAH, ARHGAP26, VPS13C, KIFC1, SYNCRIP, INHBE, EWSR1, SPDL1, SPIN4, EMP2, KIF15, CCT3, TOP3A, PTDSS1, RELB, FER1L6, ARSD, RBMX, RPF2, IFT25, ZNF367, FANCG, IFI35, SLC25A5, CCM2, EGR1, PARP3, STEAP2, CCDC9B, PER3, ZNF558, RRP7A, TTF2, TIMM10, MAFB, PRR11, ZNF841, SRSF2, ZFP36L1, TOMM6, CSTA, FKBP5, ALDH3A2, EME1, LIG1, PIGW, NATD1, EIF3B, ABHD11, TMEM267, PRDM16, KIF23, TIMCC, SPPL2A, ESYT1, PLXNA3, IDH2, FIBIN, MSH2, FTH1, H2AX, OPTN, SKA3, RAD54B, DTL, TRA2B, SLC5A1, CFAP70, MKNK2, LRRC20, ATP2B1, CUL9, NUSAP1, FANCI, GABARAPL1, LAPTM5, RGS16, PRPS1, ZNF703, CACYBP, FBXO5, CCDC117, LDHA, DHFR, TMEM154, CHEK2, ENOSF1, E2F8, PRPS2, SAC3D1, PARPBP, NIF3L1, ZBTB16, ACTL8, PCMTD1, RAB3IL1, UTP4, RAB24, ZDBF2, SCARB1, COL6A1, AIG1, CIMIP2A, TRMU, PSMC3IP, RMI1, RUVBL1, CDK14, PTGES3, JAKMIP3, SMS, RAN, COPB1, NDC80, CDCA8, GSTO1, CYB5A, HELLS, SMAD1, NHERF1, TEX30, ZC3H12C, SYT4, NT5DC2, PRNP, TMEM201, E2F7, EED, GMPS, CTH, KDM1A, GSDME, IPO9, ZNF711, ZNF783, BCL2L12, SLC1A5, DNAJA1, LCMT2, RAPH1, DNAJB9, FAM216A, JMJD6, SLC35B2, MTAP, PTP4A3, PPM1M, SLC16A8, GINS3, TUBA1B, DLGAP5, ZNF695, SFPQ, TNFRSF10B, SLC39A13, LCN2, HSP90AA1, SANBR, IDUA, AP5Z1, TIPIN, CHORDC1, PCLAF, ZMYND19, CCT5, APH1B, KLHL24, NEIL3, MLH1, EIF2B5, ZNF511, WWC1, MAPK8IP3, POLD3, EML2, TMPRSS2, KIF20A, EVC, PYGB, RCBTB1, RACGAP1, SESN2, NES, NRARP, CCNL2, SSRP1, ABCA5, SRSF1, KDM5B, NADK2, ENTPD3, XRCC6, MTREX, RFC3, GGH, NOS3, ZFAND3, DNAH5, TRAIP, DEK, FAIM, NR1D2, ACOT7, FBL, CLGN, ADAMTS1, FBXO42, CTC1, CORO1C, LARP6, GCNT3, DPYSL3, UFD1, NOP14, MAN1A1, PAICS, ZNF605, DBI, HMGB2, PIKFYVE, TUBA3D, WSB1, KLHL42, RAD51C, PSMC3, HROB, ATF4, APEH, NOP56, DERL3, POLR3K, ANLN, CCDC86, GTPBP2, IFRD1, SACK1D, ZBTB41, ENOPH1, RPS6KA2, SLC35A4, KATNAL1, CALCOCO1, SLC38A10, C4orf46, BRWD3, SZT2, SLC25A11, ICMT, DYNC2H1, ZNF451, CHRNA2, CDCA3, SLC60A1, SLC9D1, TPM3, SLC25A13, L3MBTL1, DLG4, DPP4, TPD52L1, TOP2A, FH, CEP164, MYO19, ANGPT2, SKA2, MCM8, SNRPF, SUV39H2, PPP1R15A, AURKB, CKB, ARHGAP19, FEZ1, MCM4, HNRNPR, ORAI2, BEX4, MAJIN, STX16, CD55, PPARA, CCNF, ASAP3, ASF1B, TUBGCP3, MRAS, GAMT, FAM111B, ELOVL7, CHCHD4, HPRT1, INAVA, CDC20, PTPN4, WDR62, CHAF1A, MTFR2, PDE10A, GEMIN6, H2BC11, MAOA, RAB8A, RHOU, RNF19A, TCEAL7, YWHAH, NETO2, FAM81A, KNTC1, UGT2B15, HBP1, MRPL15, DSN1, CDCA2, CARF, ZNF780B, CKAP2L, RPA2, HASPIN, TOMM40L, H2BC21, LYAR, ATAD3A, CDCA5, DDIT4, SPAG5, KANK2, APBB3, TEP1, CCT8, CBX4, TLCD3A, PNPLA7, ISCU, ENC1, NCOA3, AJUBA, HAUS7, MTHFD2, SLC27A2, ZNF277, MCMBP, PSMA2, ALYREF, AMD1, NAA15, GRIN3A, TAGLN2, LGI2, TRPM8, ZWILCH, PIP5KL1, ABAT, LANCL1, CIMAP1B, RPP30, PSRC1, NRF1, SLC1A4, ABCG1, ACAT2, TDP1, NOL11, TMEM70, IRS1, LTBP4, NRGN, BHMT, PBRM1, SVIP, BARD1, BOD1L1, CD9, ATP5MC1, LPCAT1, ULBP1, SPRING1, INPPL1, MCM10, TUBA1C, DTYMK, SRSF7, PAK1IP1, PCYT2, ZSCAN30, ZC3H6, ZNF862, NETO1, NSL1, TGM1, VPS8, PBXIP1, DOP1A, ZNF419, H2AZ1, ACTL6A, CSMD1, TIMM21, CENPL, DMXL1, CD320, FARSB, CTPS2, BZW2, IDH3A, STRIP2, PHGDH, SLC7A1, DONSON, GUCD1, ALDH1L2, HSPA8, SLC20A1, TTC21A, HRAS, GSR, C1QBP, UPP1, CCNA2, POLD1, MTFP1, DOCK3, NOP58, SCARF1, CAMSAP2, CCDC191, GALNT14, GPX8, CARS1, NUCB2, WARS1, UNG, CDH26, KIF7, FEN1, KIF11, SLC6A9, CPAP, ZMAT3, DNAJC10, NKD2, VASH2, CCDC138, BAZ2B, AVIL, SLC16A10, AHNAK2, UCK2, NAV3, ZNF189, APLN, MAGEA1, MCM6, TPI1, WRAP53, TK1, ITIH4, DCLRE1B, CCDC71L, MRM2, TYMP, TRANK1, PARP4, TXNRD1, PPIH, SHMT2, TSC22D3, MCM7, HSPB1, CLSTN3, TBPL1, RNF41, ATRIP, CLIC4, TMPO, RNASEH2A, NRM, FOXP1, HSPE1, TOMM5
